Paper: PMC9547115
Source: Rummagene, which extracts columns of genes from supplementary tables. Genes are given as human symbols even where the study used another organism, and not in the table's order.

Column: CTM2-12-e1066-s001.docx-2-1
Caption: patients with AS and five sex‐matched (female) healthy control individuals (Figure 1A and Table **S1**)  Supp information  Click here for additional data file
Genes (236): ABCA1 ACTB ANKHD1 APMAP ARL4A ATF3 ATG2A ATP5F1E ATP6V1B2 B2M B3GNT2 B4GALT1 BBC3 BCL10 BCL2A1 BHLHE40 BTG1 BTG2 BZW1 CALR CAVIN2 CCDC59 CCDC88A CCL3 CCL3L1 CCL4L2 CCL5 CCNH CCR2 CCR7 CD14 CD180 CD1D CD69 CD7 CD83 CDKN1A CDKN2D CISH CLDND1 CLEC2B CLEC2D CNOT1 CORO1A COXFA4L3 CSRNP1 CTLA4 CTSB CTSD CXCL8 CXCR4 CYP1B1 DDIT3 DDIT4 DDOST DENND2D DNAJB1 DNAJC2 DUSP1 DUSP2 DUSP6 EIF1 EIF4G2 EIF4H EIF5A EVI2A FOS FOXP1 FTH1 G0S2 G3BP2 GABARAPL1 GIMAP1 GIMAP4 GIMAP6 GIMAP7 GIMAP8 GLUL GOLGA8B H1-4 H3-3B H4C3 HBEGF HDIP1 HERPUD1 HIF1A HLA-A HLA-B HLA-C HLA-DQA1 HLA-DQA2 HLA-DQB1 HLA-DRB5 HNRNPA0 HSPA1A HSPA5 ICAM1 ID2 IER2 IER3 IFITM1 IFITM2 IFITM3 IFNG IL1B IL2RB IL2RG IL6R IL7R IRF1 JAML JUNB KLF10 KLF6 LAIR2 LEPROTL1 LMO4 LYN LYZ MAP1LC3B MAP3K8 MAPK1IP1L MAPRE2 MCL1 MGAT4A MRPL23 MT-CO1 MT-CO2 MT-CO3 MT-CYB MT-ND3 MT-ND4 MT-ND4L MT-ND5 MT-ND6 MYL12A MYL9 MYOM2 NAGK NAMPT NFKBIA NFKBIB NFKBIZ NINJ1 NR4A1 NR4A2 NXT1 OSCAR OSER1 OSM PCBP1 PCIF1 PDE4B PELI1 PER1 PFKFB3 PHACTR1 PIK3R1 PIM3 PLAUR PLEK PMAIP1 PNRC1 PPBP PPP1R15A PPP3CC RASSF5 RBKS RBM3 RCSD1 REL RELB RGS2 RHOH RPL21 RPL36A RPL37 RPL37A RPL38 RPL41 RPL6 RPS21 RPS27 RPS29 RPS3A RPS4Y1 RSRP1 S100A9 SAMSN1 SAP18 SARAF SAT1 SBDS SF1 SGK1 SIT1 SLA SLC16A3 SLC2A3 SLC35E2B SLC44A2 SLC71A1 SOD2 SQSTM1 SRGN SRSF5 STAB1 STK17B STX11 SYF2 TAGAP TAPBP TBC1D10C TENT5C THBS1 TIPE2 TMEM176A TMEM176B TNF TNFAIP3 TRA2B TSC22D3 TSPO TUBA4A TUBB1 TXNIP TYMP UBC UQCRFS1 VCAN YBX1 YPEL5 ZBTB1 ZC3H12A ZFP36 ZFP36L2
